Paper: PMC10851583
Source: Rummagene, which extracts columns of genes from supplementary tables. Genes are given as human symbols even where the study used another organism, and not in the table's order.

Column: 12944_2024_Article_2011.nxml-Table_2-Mutant_gene
Genes (52): HAVCR1, PINX1, FADS3, PPARA, IRS1, MSL2, LRP1, FADS2, GPIHBP1, USF1, TRIB1, PEPD, APOB, CETP, TIMD4, ANGPTL4, MLXIPL, MAP3K1, PPARG, NCAN, APOC2, COBLL1, APOE, APOA5, CILP2, LIPC, APOC3, FADS1, XKR6, PLTP, APOBEC1, GALNT2, CAPN3, JMJD1C, ANGPTL3, NAT2, LMF1, LMF2, LDLRAP1, ZNF664, SORL1, CYP26A1, PLA2G6, FGR, TYW1B, LDLR, LPL, KLHL8, FRMD5, CTF1, PPARD, GCKR
